Paper: PMC11685864 (part 2 of 3)
Source: Rummagene, which extracts columns of genes from supplementary tables. Genes are given as human symbols even where the study used another organism, and not in the table's order.

Column: 41467_2024_54180_MOESM4_ESM.xlsx-Supplementary_Fig_9b-Unnamed_6
Genes (135): ABCA1 ACSL1 AFF3 AHSP AIF1 ALAS2 APOC1 APOE ARHGAP26 ATXN1 BACH2 BANK1 C1QA C1QB C1QC CA1 CAVIN2 CBLB CCL3 CCL4L2 CCL5 CCR7 CD3D CD3E CD74 CD79A CD8A CD8B CHST11 CLIC3 CLU CNOT6L CST3 CST7 CSTA CTSS CTSW DOCK4 EEF1B2 FCER1G FCGR3A FCHSD2 FCN1 FCRL1 FGFBP2 FTH1 FTL GAB2 GNLY GP9 GZMA GZMB GZMH GZMK H2AZ1 H4C3 HBA1 HBA2 HBB HBD HBM HLA-DQA1 HMGB2 HMGN2 IFI27 IFI30 IFITM3 IL32 IL7R IRF4 JARID2 JCHAIN JUND KLRD1 LDHB LEF1 LILRB2 LST1 LTB LYPD2 LYZ MAL MKI67 MPIG6B MS4A1 MS4A7 MT2A MYL9 MZB1 NELL2 NKG7 NOSIP NRGN PDE3B PF4 PITPNC1 PLXDC2 PPBP PPP1R14B PPP1R16B PRF1 PRKCH PSAP RALGPS2 RBM47 RNASE1 RORA RPS12 RPS3A RPS5 RRM2 S100A12 S100A8 S100A9 SARAF SERPINA1 SERPINF1 SIPA1L1 SKAP1 SLC25A37 SLC25A39 SPARC SPON2 STMN1 TCF4 TCF7 TCL1A TUBA1B TUBB TUBB1 TXN TYMS TYROBP VCAN WARS1

Column: 41467_2024_54180_MOESM4_ESM.xlsx-Supplementary_Fig_9e-DEG_rank_plot_analysis_between_ICI-SJS_TEN_PBMC_vs_HD_PBMC_Macrophage_Monocyte_Myeloid_Lineage
Genes (2390): AAK1 AATF ABCA1 ABHD5 ABI1 ABR ABRACL ABTB1 ACAA1 ACADVL ACAP2 ACER3 ACIN1 ACSL1 ACSL3 ACSL4 ACTB ACTG1 ACTN1 ACTN4 ACTR2 ACTR3 ADA2 ADAM10 ADAM17 ADAMTS2 ADAP2 ADAR ADD3 ADGRE2 ADGRE5 ADIPOR1 ADISSP ADK ADPGK ADRM1 AFF4 AFTPH AGFG1 AGO2 AGO3 AGO4 AGPAT2 AGPAT3 AGTPBP1 AGTRAP AHCTF1 AHNAK AHR AIF1 AIP AKAP13 AKAP9 AKIRIN2 AKNA AKR1A1 ALDH2 ALDOA ALKBH7 ALOX5 AMD1 AMPD2 ANAPC11 ANAPC16 ANAPC5 ANKHD1 ANKRD11 ANKRD12 ANKRD13D ANKRD17 ANKRD44 ANO6 ANP32A ANP32B ANPEP ANTXR2 ANXA1 ANXA11 ANXA2 ANXA5 ANXA7 AOAH AP1B1 AP1G1 AP1S2 AP2M1 AP2S1 AP3B1 AP3S1 APBB1IP APH1A APLP2 APOBEC3A APOBR APOO APP APRT ARAP1 ARB2A AREG ARF1 ARF3 ARF4 ARF5 ARF6 ARFGEF1 ARFGEF2 ARGLU1 ARHGAP15 ARHGAP24 ARHGAP26 ARHGAP30 ARHGAP4 ARHGAP45 ARHGAP9 ARHGDIA ARHGDIB ARHGEF1 ARHGEF40 ARID1A ARID1B ARID4B ARIH1 ARIH2 ARL15 ARL4A ARL5A ARL6IP1 ARL6IP4 ARL6IP5 ARL8B ARLN ARPC1A ARPC1B ARPC2 ARPC3 ARPC4 ARPC5 ARRB1 ARRB2 ARRDC1 ASAH1 ASAP1 ASGR1 ASH1L ATAD2B ATF3 ATF4 ATF6B ATG16L2 ATG3 ATG7 ATM ATOX1 ATP11A ATP11B ATP13A3 ATP1A1 ATP1B3 ATP2B1 ATP5F1A ATP5F1B ATP5F1C ATP5F1D ATP5F1E ATP5IF1 ATP5MC1 ATP5MC2 ATP5MC3 ATP5ME ATP5MF ATP5MG ATP5MJ ATP5MK ATP5PB ATP5PD ATP5PF ATP5PO ATP6AP1 ATP6AP2 ATP6V0B ATP6V0C ATP6V0D1 ATP6V0E1 ATP6V1B2 ATP6V1F ATP6V1G1 ATP9B ATRAID ATRX ATXN1 AUP1 AURKAIP1 AZIN1 B2M B4GALT1 BABAM2 BACC1 BACH1 BAG1 BAG6 BANF1 BASP1 BAX BAZ1A BAZ2A BAZ2B BBLN BBX BCAP31 BCAS3 BCL2A1 BCL3 BCL6 BCLAF1 BEST1 BHLHE40 BID BIN2 BIRC6 BLOC1S1 BLOC1S6 BLVRA BLVRB BNIP2 BNIP3L BOD1L1 BORCS7 BPTF BRAF BRD2 BRD4 BRI3 BRK1 BSG BST1 BST2 BTAF1 BTBD9 BTF3 BTG1 BTG2 BUD31 BZW1 C11orf58 C12orf57 C18orf32 C19orf38 C19orf53 C1QBP C1orf162 C5AR1 C9orf72 C9orf78 CAB39 CACUL1 CALCOCO2 CALHM6 CALM1 CALM2 CALM3 CALR CAMK1D CAMK2D CAMKK2 CAMTA1 CANX CAP1 CAPG CAPN2 CAPNS1 CAPRIN1 CAPZA1 CAPZA2 CAPZB CARD16 CARD19 CARS2 CASP1 CASP4 CAST CAT CBL CBX3 CCDC12 CCDC200 CCDC59 CCDC69 CCDC85B CCDC88A CCDC91 CCL3 CCL3L1 CCL5 CCND3 CCNH CCNI CCNK CCNL1 CCNY CCT4 CCT5 CCT6A CCT8 CD14 CD151 CD163 CD164 CD300A CD300E CD300LF CD302 CD33 CD36 CD37 CD4 CD44 CD46 CD47 CD48 CD52 CD53 CD55 CD58 CD63 CD68 CD74 CD83 CD86 CD93 CD99 CDA CDC37 CDC42 CDC42EP3 CDC42SE1 CDC42SE2 CDK11B CDK2AP2 CDK5RAP3 CDKN1A CDKN2D CEBPB CEBPD CELF1 CELF2 CEP170 CEP350 CERS6 CERT1 CFD CFL1 CFLAR CFP CHCHD10 CHCHD2 CHCHD5 CHD1 CHD2 CHD4 CHD9 CHMP1B CHMP2A CHMP3 CHMP4A CHMP4B CHP1 CHST11 CHST15 CHURC1 CIAO2A CIAO2B CIB1 CIMAP1B CIRBP CIRSR CITED2 CKLF CLASP2 CLEC12A CLEC2B CLEC4A CLEC4E CLEC7A CLIC1 CLINT1 CLIP1 CLK1 CLNS1A CLTA CLTB CLTC CLU CMIP CMTM3 CMTM6 CMTM7 CNBP CNIH1 CNIH4 CNN2 CNOT2 CNPY3 COG5 COMMD6 COMMD9 COMT COP1 COPA COPE COPS9 CORO1A CORO1B CORO1C CORO7 COTL1 COX14 COX16 COX17 COX19 COX4I1 COX5A COX5B COX6A1 COX6B1 COX6C COX7A2 COX7A2L COX7B COX7C COX8A COXFA4 CPD CPNE8 CPPED1 CPQ CPVL CREB5 CREBBP CREG1 CRIP1 CROCC CRTAP CSDE1 CSF1R CSF2RA CSF3R CSGALNACT2 CSK CSNK1A1 CSNK1D CSNK2B CSRNP1 CST3 CSTA CSTB CTBP2 CTDSP1 CTNNA1 CTNNB1 CTSA CTSB CTSC CTSD CTSH CTSS CTSZ CUL1 CUL3 CUTA CUX1 CWC15 CWC25 CXCL16 CXCL8 CXCR4 CYB5R3 CYB5R4 CYBA CYBB CYBC1 CYC1 CYCS CYLD CYP1B1 CYRIA CYRIB CYSTM1 CYTH1 CYTH4 CYTIP DAD1 DAPK1 DAZAP2 DBI DBNL DCP2 DCTN3 DCTN4 DDIT4 DDOST DDT DDX17 DDX18 DDX21 DDX24 DDX39B DDX3X DDX46 DDX5 DDX6 DECR1 DEF6 DEK DENND10 DENND1A DENND3 DENND4A DENND5A DGKD DGKZ DGUOK DHRS4 DHRS7 DHRSX DIAPH1 DIAPH2 DISC1 DMXL2 DNAJA1 DNAJB1 DNAJB6 DNAJC1 DNAJC15 DNAJC3 DNAJC4 DNAJC7 DNAJC8 DNM2 DNTTIP2 DOCK10 DOCK11 DOCK2 DOCK4 DOCK5 DOCK8 DOK2 DOK3 DPEP2 DPP7 DPYD DRAP1 DSE DUSP1 DUSP2 DUSP23 DUSP6 DYM DYNC1H1 DYNLL1 DYNLRB1 DYNLT1 DYRK1A DYSF ECE1 ECH1 EDF1 EEF1A1 EEF1B2 EEF1D EEF1G EEF2 EEIG2 EFHD2 EFR3A EGR1 EHBP1L1 EHMT1 EID1 EIF1 EIF1AX EIF1B EIF2A EIF2S2 EIF2S3 EIF3A EIF3D EIF3E EIF3F EIF3G EIF3H EIF3I EIF3K EIF3L EIF3M EIF4A1 EIF4A2 EIF4B EIF4E2 EIF4EBP1 EIF4EBP2 EIF4G1 EIF4G2 EIF4G3 EIF4H EIF5 EIF5A EIF6 ELF1 ELF2 ELL ELL2 ELMO1 ELOB ELOC ELOVL5 EMC10 EMD EMILIN2 EML4 EMP3 ENO1 ENSA ENTPD1 ENY2 EP300 EPB41 EPB41L3 EPC1 EPN1 EPS15 EPSTI1 ERBIN ERC1 ERCC1 ERGIC1 ERGIC3 ERH ERICH1 ERP29 ERP44 ESYT2 ETF1 ETFB ETS2 ETV6 EVI2A EVI2B EVI5 EWSR1 EXOC4 EXT1 EZR FAAP20 FAF1 FAM107B FAM110A FAM120A FAM174C FAM177A1 FAM204A FAM32A FAR1 FAU FBL FBP1 FBXL5 FBXO11 FBXO34 FBXW7 FCAR FCER1G FCGR1A FCGR2A FCGRT FCHSD2 FCN1 FERMT3 FES FGD3 FGD4 FGL2 FGR FIS1 FKBP15 FKBP1A FKBP2 FKBP5 FKBP8 FLI1 FLII FLNA FLOT1 FLOT2 FMNL1 FNBP1 FNBP4 FNDC3A FNDC3B FNIP1 FOS FOSB FOSL2 FOXN2 FOXN3 FOXO1 FOXO3 FOXP1 FPR1 FRMD4B FRY FRYL FTH1 FTL FUBP1 FUNDC2 FUS FXYD5 FYB1 FYN FYRD1 G0S2 G3BP2 G6PD GAA GAB2 GABARAP GABARAPL1 GABARAPL2 GADD45B GADD45GIP1 GAK GAPDH GAS7 GATAD2A GATAD2B GBP2 GCA GCH1 GDI2 GGNBP2 GHITM GIMAP1 GIMAP4 GIT2 GK GLG1 GLIPR1 GLIPR2 GLRX GLS GLT1D1 GLTP GLUD1 GLUL GMFG GNA12 GNA13 GNA15 GNAI2 GNAI3 GNAQ GNAS GNB1 GNB2 GNG10 GNG2 GNG5 GNPTG GNS GOLGA4 GOLGB1 GOLPH3 GPATCH8 GPBAR1 GPBP1 GPCPD1 GPI GPR132 GPSM3 GPX4 GRB2 GRINA GRK2 GRK3 GRN GSK3B GSTK1 GSTO1 GSTP1 GTF2A2 GTF2B GTF2I GTF3A GUK1 GUSB H1-10 H2AJ H2AZ1 H2AZ2 H3-3A H3-3B H4C3 HACD4 HADHA HADHB HCK HCLS1 HCST HDAC4 HDAC9 HDLBP HEBP1 HEBP2 HECA HECTD1 HELZ HERC1 HERPUD1 HEXA HEXB HIF1A HIGD2A HINT1 HIPK2 HIPK3 HK1 HK3 HLA-A HLA-B HLA-C HLA-DMA HLA-DMB HLA-DPA1 HLA-DPB1 HLA-DQA1 HLA-DQB1 HLA-DRA HLA-DRB1 HLA-DRB5 HLA-E HLA-F HM13 HMGB1 HMGB2 HMGN1 HMGN2 HMGN3 HMOX1 HNMT HNRNPA0 HNRNPA1 HNRNPA2B1 HNRNPA3 HNRNPC HNRNPD HNRNPDL HNRNPF HNRNPH1 HNRNPH2 HNRNPH3 HNRNPK HNRNPL HNRNPM HNRNPR HNRNPU HNRNPUL1 HOOK2 HOOK3 HP1BP3 HPCAL1 HPS1 HRH2 HSBP1 HSD17B11 HSF1 HSP90AA1 HSP90AB1 HSP90B1 HSPA5 HSPA8 HSPA9 HTT ICAM1 ICAM3 ID2 IDH3G IDS IER2 IER3 IER5 IFI16 IFI27L2 IFI30 IFI6 IFITM1 IFITM2 IFITM3 IFNAR2 IFNGR1 IFNGR2 IFRD1 IGBP1 IGF2R IGFLR1 IGSF6 IK IKZF1 IL10RA IL10RB IL17RA IL1B IL1R2 IL1RAP IL6R ILF3 ILK IMPDH1 INPP4A INPP5A INPP5D INSIG1 IPMK IQGAP1 IQGAP2 IQSEC1 IRAK3 IRF1 IRF2BP2 IRF7 IRF8 IRF9 IRS2 ISCU ISG15 IST1 ITCH ITFG1 ITGA4 ITGA5 ITGAL ITGAM ITGAX ITGB1 ITGB2 ITM2B ITPK1 ITPR2 ITPRIP ITSN2 IVNS1ABP JAK1 JAK2 JAML JARID2 JAZF1 JMJD1C JOSD2 JPT1 JTB JUN JUNB JUND KANSL1 KAT6A KCNAB2 KCNQ1 KCTD12 KCTD20 KDELR1 KDM2A KDM4C KDM5A KDM6A KDM6B KDM7A KHDRBS1 KIAA0930 KIF13A KIF1B KIF5B KLF10 KLF13 KLF2 KLF3 KLF4 KLF6 KLF9 KMT2C KMT2E KPNA4 KPNB1 KRAS KRT10 KRTCAP2 KTN1 KXD1 KYNU LACTB LAMTOR1 LAMTOR2 LAMTOR4 LAMTOR5 LAP3 LAPTM4A LAPTM5 LARP4B LASP1 LAT2 LCOR LCP1 LCP2 LDHA LDHB LDLRAD4 LENG8 LEPROTL1 LGALS1 LGALS2 LGALS3 LGALS9 LILRA1 LILRA2 LILRA5 LILRB1 LILRB2 LILRB3 LILRB4 LIMD2 LIMS1 LITAF LMAN2 LMBRD1 LPCAT1 LPGAT1 LPP LPXN LRMDA LRP1 LRPAP1 LRRC25 LRRFIP1 LRRFIP2 LRRK2 LSM10 LSM14A LSM3 LSM4 LSM6 LSM7 LSM8 LSP1 LST1 LTA4H LTAP1 LTBR LUC7L2 LUC7L3 LY6E LY86 LY96 LYN LYST LYZ M6PR MACF1 MACROH2A1 MAD1L1 MAF1 MAFB MAGOH MALT1 MAML2 MAML3 MAN2A1 MAN2B1 MANBA MAP1LC3B MAP2K1 MAP2K3 MAP3K1 MAP3K11 MAP3K2 MAP3K3 MAP3K5 MAP3K8 MAP4K4 MAP7D1 MAPK1 MAPK14 MAPK1IP1L MAPKAPK2 MAPKAPK3 MAPRE1 MARCHF1 MARCHF2 MARCHF6 MARCHF7 MARCKS MARCKSL1 MARK3 MAT2A MAX MBD2 MBNL1 MBOAT7 MBP MCL1 MCTP1 MCUB MDH2 MECP2 MED13L MED15 MEF2A MEF2C MEF2D MEGF9 METTL26 METTL9 MFSD1 MGAT1 MGST1 MGST3 MICAL2 MICOS10 MICOS13 MICU1 MICU2 MID1IP1 MIDN MIEN1 MIER1 MIF MIS18BP1 MKLN1 MKRN1 MLF2 MMP24OS MNDA MOB1A MOB3A MON2 MORF4L1 MPC1 MPEG1 MPHOSPH8 MPP1 MPP7 MRFAP1 MRPL20 MRPL33 MRPL41 MRPL51 MRPL52 MRPL54 MRPL57 MRPS21 MRPS24 MRPS34 MRTFA MS4A6A MS4A7 MSN MSRB1 MT-ATP6 MT-ATP8 MT-CO1 MT-CO2 MT-CO3 MT-CYB MT-ND1 MT-ND2 MT-ND3 MT-ND4 MT-ND4L MT-ND5 MT-ND6 MT2A MTCH1 MTDH MTMR14 MTMR3 MTPN MTSS1 MVP MX2 MXD1 MYADM MYCBP2 MYD88 MYDGF MYH9 MYL12A MYL12B MYL6 MYLIP MYO1F MYO1G MYO5A MYO9B MZT2B N4BP2L2 NAA38 NAAA NACA NADK NAGK NAIP NAMPT NANS NAP1L1 NAPA NAPRT NBPF14 NBPF26 NCF1 NCF2 NCF4 NCKAP1L NCOA1 NCOA2 NCOA3 NCOA4 NCOR1 NCOR2 NDEL1 NDFIP1 NDUFA1 NDUFA10 NDUFA11 NDUFA12 NDUFA13 NDUFA2 NDUFA3 NDUFA6 NDUFA7 NDUFAB1 NDUFAF3 NDUFB1 NDUFB10 NDUFB11 NDUFB2 NDUFB3 NDUFB4 NDUFB5 NDUFB6 NDUFB7 NDUFB8 NDUFB9 NDUFC1 NDUFC2 NDUFS5 NDUFS6 NDUFS7 NDUFS8 NDUFV2 NEDD8 NEDD9 NEMF NFAM1 NFAT5 NFE2L2 NFKB1 NFKB2 NFKBIA NFKBIZ NHERF1 NHP2 NICOL1 NIN NINJ1 NIPBL NKTR NLRP1 NLRP3 NME2 NME3 NOL7 NONO NOP10 NOP53 NOTCH2 NPC2 NPEPPS NPM1 NQO2 NR1H2 NR3C1 NR4A1 NR4A2 NRBP1 NRDC NRGN NRROS NSA2 NSD1 NSD3 NSF NSMCE2 NT5C2 NUCB1 NUCKS1 NUCLEOLIN NUDT16 NUFIP2 NUMB NUP214 NUP58 NUP98 NXF1 OAZ1 OCIAD1 OGA OGDH OGFR OGFRL1 OGT OLA1 OS9 OSBPL11 OSBPL8 OSBPL9 OSCAR OSER1 OST4 OSTC OSTF1 OTUB1 OXA1L OXSR1 P2RX1 P2RY8 P4HB PA2G4 PABPC1 PABPC4 PABPN1 PACS1 PACSIN2 PAFAH1B1 PAG1 PAIP2 PAK1 PAK2 PAN3 PAPOLA PARK7 PARP14 PARP4 PARP8 PARVB PARVG PAXX PBRM1 PCBP1 PCBP2 PCF11 PCGF5 PCM1 PCMT1 PCNP PCNX1 PDCD4 PDCD6 PDCD6IP PDE4A PDE4B PDE4D PDIA3 PDLIM2 PDLIM5 PDXK PECAM1 PELI1 PELI2 PER1 PET100 PFDN2 PFDN5 PFKFB3 PFN1 PGAM1 PGD PGK1 PGLS PHACTR1 PHACTR2 PHB2 PHC2 PHF20 PHF20L1 PHF21A PHF3 PHIP PHKB PHPT1 PI4KA PIAS1 PICALM PID1 PIK3AP1 PIK3CD PIK3R1 PIK3R5 PILRA PIM3 PIN1 PITPNA PITPNC1 PJA2 PKM PKN1 PKN2 PLAAT4 PLAC8 PLAUR PLBD1 PLCB1 PLCB2 PLCL2 PLD3 PLEC PLEK PLEKHA2 PLEKHB2 PLEKHO1 PLIN3 PLK3 PLP2 PLSCR1 PLXDC2 PLXNB2 PLXNC1 PNISR PNKD PNN PNP PNPLA2 PNPLA8 PNRC1 PNRC2 POLD4 POLE4 POLR1D POLR2A POLR2E POLR2G POLR2J POLR2L POMP POU2F2 PPBP PPCS PPDPF PPIA PPIB PPIF PPIG PPM1B PPM1G PPP1CA PPP1CB PPP1CC PPP1R12A PPP1R15A PPP1R18 PPP1R2 PPP2CA PPP2R1A PPP2R2A PPP2R5C PPP3CA PPP3R1 PPP4C PPP4R3A PPP4R3B PPP6C PPP6R3 PPT1 PQBP1 PRAM1 PRCP PRDM2 PRDX1 PRDX3 PRDX5 PRDX6 PRELID1 PREX1 PRKAG2 PRKAR1A PRKAR2A PRKCB PRKCD PRKCE PRKCSH PRMT2IP PRNP PRP4K PRPF38B PRPF40A PRPF8 PRR13 PRRC2B PRRC2C PSAP PSEN1 PSENEN PSMA1 PSMA2 PSMA4 PSMA5 PSMA6 PSMA7 PSMB1 PSMB10 PSMB2 PSMB3 PSMB4 PSMB6 PSMB7 PSMB8 PSMB9 PSMC5 PSMD4 PSMD7 PSMD8 PSMD9 PSME1 PSME2 PSME4 PSMF1 PSMG2 PSTPIP1 PSTPIP2 PTAFR PTBP1 PTBP3 PTEN PTGES3 PTK2B PTMA PTP4A2 PTPN1 PTPN12 PTPN18 PTPN2 PTPN6 PTPRC PTPRE PTPRJ PTRHD1 PTTG1IP PUM1 PUM2 PXN PYCARD PYGL PYURF QKI QSOX1 RAB10 RAB11A RAB11B RAB11FIP1 RAB14 RAB1A RAB1B RAB24 RAB27A RAB2A RAB31 RAB32 RAB3GAP1 RAB5A RAB5C RAB5IF RAB6A RAB7A RAB8A RAB8B RABAC1 RABGAP1L RABGEF1 RAC1 RAC2 RACK1 RAD21 RAD23A RAD23B RAF1 RALY RAN RANBP2 RAP1A RAP1B RAP1GAP2 RAP2B RAPGEF1 RAPGEF2 RARA RASA2 RASA3 RASGEF1B RASGRP2 RASSF2 RASSF3 RASSF4 RASSF5 RB1 RB1CC1 RBBP4 RBBP6 RBCK1 RBFOX2 RBIS RBM17 RBM23 RBM25 RBM3 RBM33 RBM39 RBM4 RBM47 RBM6 RBM8A RBMS1 RBMX RBP7 RBPJ RBX1 RC3H1 RCOR1 RCSD1 REEP5 REL RELB RELL1 RELT RER1 RERE RETN REX1BD RFX2 RGCC RGS10 RGS19 RGS2 RHEB RHOA RHOB RHOG RHOQ RIC1 RICTOR RILPL2 RIN3 RIOK3 RIPK2 RIPOR2 RLF RLIM RNASE6 RNASEH2C RNASEK RNASET2 RNF114 RNF13 RNF130 RNF138 RNF144B RNF145 RNF149 RNF166 RNF168 RNF181 RNF19B RNF213 RNF24 RNF7 RNH1 RNMT RNPEP RNPS1 ROCK1 ROMO1 RPL10 RPL10A RPL11 RPL12 RPL13 RPL13A RPL14 RPL15 RPL17 RPL18 RPL18A RPL19 RPL21 RPL22 RPL22L1 RPL23 RPL23A RPL24 RPL26 RPL27 RPL27A RPL28 RPL29 RPL3 RPL30 RPL31 RPL32 RPL34 RPL35 RPL35A RPL36 RPL36A RPL36AL RPL37 RPL37A RPL38 RPL39 RPL4 RPL41 RPL5 RPL6 RPL7 RPL7A RPL8 RPL9 RPLP0 RPLP1 RPLP2 RPN1 RPN2 RPS10 RPS11 RPS12 RPS13 RPS14 RPS15 RPS15A RPS16 RPS17 RPS18 RPS19 RPS19BP1 RPS2 RPS20 RPS21 RPS23 RPS24 RPS25 RPS26 RPS27 RPS27A RPS27L RPS28 RPS29 RPS3 RPS3A RPS4X RPS4Y1 RPS5 RPS6 RPS6KA1 RPS6KA3 RPS7 RPS8 RPS9 RPSA RRBP1 RREB1 RRP12 RSF1 RSL1D1 RSL24D1 RSRC2 RSRP1 RSU1 RTF1 RTF2 RTN1 RTN3 RTN4 RTRAF RUNX1 RWDD1 RXRA RYBP S100A10 S100A11 S100A12 S100A4 S100A6 S100A8 S100A9 SAMHD1 SAMSN1 SAP18 SAP30BP SARAF SARNP SASH3 SAT1 SAT2 SBF2 SCAF11 SCAMP2 SCAND1 SCFD1 SCIMP SCLT1 SCNM1 SCO2 SCP2 SCPEP1 SDCBP SDCCAG8 SDF4 SDHB SDHC SEC11A SEC13 SEC14L1 SEC31A SEC61B SEC61G SEC62 SEC63 SECISBP2 SECTM1 SELENOF SELENOH SELENOK SELENOS SELENOT SELENOW SELL SELPLG SEM1 SEMA4D SENP6 SEPTIN2 SEPTIN6 SEPTIN7 SEPTIN9 SERBP1 SERF2 SERINC1 SERINC3 SERP1 SERPINA1 SERPINB1 SERPINB6 SERPINB9 SERTAD1 SERTAD2 SESTD1 SET SETD2 SETX SF1 SF3A2 SF3B1 SF3B2 SF3B5 SF3B6 SFPQ SFT2D1 SGK1 SGK3 SGMS1 SH2B3 SH3BGRL SH3BGRL3 SH3BP1 SH3BP2 SH3BP5 SH3GLB1 SH3KBP1 SH3TC1 SHISA5 SHKBP1 SHOC2 SIGIRR SIK3 SIPA1L1 SIRPA SIVA1 SKAP2 SKI SKIL SKP1 SLA SLC11A1 SLC12A6 SLC15A3 SLC16A3 SLC24A4 SLC25A13 SLC25A3 SLC25A37 SLC25A5 SLC25A6 SLC2A3 SLC31A2 SLC38A2 SLC39A11 SLC3A2 SLC43A2 SLC49A4 SLC6A6 SLC71A2 SLC7A7 SLC8A1 SLC9A9 SLCO3A1 SLIRP SLMAP SLTM SMAD3 SMAP1 SMAP2 SMARCA2 SMARCC1 SMCHD1 SMCO4 SMDT1 SMG1 SMIM26 SMIM3 SMS SNAP23 SND1 SNF8 SNRNP70 SNRPB SNRPB2 SNRPC SNRPD1 SNRPD2 SNRPD3 SNRPF SNRPG SNU13 SNX1 SNX10 SNX17 SNX2 SNX27 SNX29 SNX3 SNX6 SNX9 SOCS3 SOD1 SOD2 SON SORL1 SOS2 SP100 SP110 SP3 SPAG9 SPATA13 SPCS1 SPCS2 SPCS3 SPEN SPG11 SPG21 SPI1 SPIDR SPPL2A SPPL3 SPTLC2 SQOR SQSTM1 SRA1 SREBF2 SREK1 SRGAP2 SRGN SRI SRP14 SRP72 SRP9 SRPK2 SRRM1 SRRM2 SRSF10 SRSF11 SRSF2 SRSF3 SRSF4 SRSF5 SRSF7 SRSF9 SSB SSBP1 SSBP2 SSH2 SSNA1 SSR1 SSR2 SSR3 SSR4 SSU72 ST13 ST3GAL1 ST8SIA4 STAG1 STAG2 STAT1 STAT2 STAT3 STAT6 STAU1 STIM1 STK10 STK17B STK24 STK38 STK4 STK40 STMP1 STRAP STT3B STUB1 STX10 STX11 STX12 STX5 STX7 STX8 STXBP2 SUB1 SULF2 SULT1A1 SUMF1 SUMO1 SUMO2 SUMO3 SUN2 SUPT4H1 SUPT6H SUSD6 SVIL SYAP1 SYF2 SYK SYNCRIP SYNGR2 SZRD1 TAB2 TACC1 TAF10 TAF15 TAF1D TAGAP TAGLN2 TALDO1 TANK TAOK3 TAPBP TAX1BP1 TBC1D1 TBC1D22A TBC1D5 TBCA TBCB TBL1X TBXAS1 TCEA1 TCF12 TCF25 TCF7L2 TCIRG1 TENT2 TENT5A TERF2IP TES TESC TET2 TET3 TEX14 TGFB1 TGFBI TGFBR2 TGOLN2 THBS1 THEMIS2 THOC2 THRAP3 TIAM1 TIMM13 TIMM17B TIMM8B TIMP1 TIMP2 TIPARP TKT TLE4 TLE5 TLK1 TLN1 TLR2 TLR4 TM9SF2 TM9SF3 TM9SF4 TMA7 TMBIM1 TMBIM4 TMBIM6 TMED10 TMED2 TMED5 TMED9 TMEM123 TMEM131 TMEM131L TMEM147 TMEM14B TMEM14C TMEM154 TMEM160 TMEM165 TMEM167A TMEM170B TMEM176A TMEM176B TMEM179B TMEM205 TMEM219 TMEM230 TMEM256 TMEM258 TMEM50A TMEM59 TMEM87A TMOD3 TMPO TMSB10 TMSB4X TMTC2 TMX4 TNFAIP2 TNFAIP3 TNFAIP8 TNFRSF10B TNFRSF14 TNFRSF1A TNFRSF1B TNFSF10 TNFSF13 TNFSF13B TNIP1 TNRC6B TNS3 TOM1 TOMM20 TOMM22 TOMM5 TOMM6 TOMM7 TOP1 TPD52L2 TPI1 TPM3 TPM4 TPP1 TPR TPT1 TRA2A TRA2B TRABD TRAF3 TRAF3IP3 TRAK1 TRAM1 TRAPPC1 TRAPPC5 TRAPPC9 TREM1 TRIB1 TRIM22 TRIM38 TRIM44 TRIM8 TRIO TRIP12 TRIR TRMT1 TRMT112 TRPC4AP TRPS1 TSC22D2 TSC22D3 TSC22D4 TSPAN14 TSPO TTC17 TTC7A TUBA1A TUBA1B TUBA1C TUBA4A TUBB TUBB4B TUBGCP2 TUFM TUT7 TWF2 TXN TXN2 TXNDC11 TXNDC17 TXNIP TXNL4A TYK2 TYMP TYROBP U2AF1 U2SURP UBA52 UBAC2 UBALD2 UBAP1 UBB UBC UBE2B UBE2D1 UBE2D2 UBE2D3 UBE2E1 UBE2E2 UBE2E3 UBE2F UBE2I UBE2J1 UBE2K UBE2L3 UBE2L6 UBE2N UBE2R2 UBE2V1 UBE3A UBL5 UBQLN1 UBR2 UBR4 UBR5 UBXN1 UBXN11 UBXN4 UCP2 UFC1 UIMC1 UNC119 UNC93B1 UPP1 UQCR10 UQCR11 UQCRB UQCRC1 UQCRC2 UQCRFS1 UQCRH UQCRQ USP15 USP16 USP25 USP3 USP32 USP34 USP4 USP47 USP8 USP9X UTRN UVRAG UXT VAMP2 VAMP3 VAMP5 VAMP8 VAPA VASP VAV1 VAV3 VCAN VCL VCP VDAC1 VDAC2 VIM VMA21 VMP1 VOPP1 VPS13B VPS13C VPS28 VPS29 VPS35 VPS37B VPS4B VPS53 VSIR VTI1A VTI1B WAC WAPL WARS1 WAS WASF2 WASHC2C WASHC4 WBP2 WDFY2 WDFY3 WDR1 WDR26 WDR74 WDR83OS WIPF1 WNK1 WSB1 WTAP WWP2 XAF1 XBP1 XRCC5 XRCC6 XRN1 XRN2 YBX1 YBX3 YME1L1 YPEL3 YPEL5 YTHDC1 YTHDF3 YWHAB YWHAE YWHAG YWHAH YWHAQ YWHAZ YY1 ZBED11 ZBTB1 ZBTB16 ZBTB20 ZBTB7A ZC3H15 ZC3HAV1 ZDHHC20 ZDHHC7 ZEB2 ZFAND3 ZFAND5 ZFAND6 ZFC3H1 ZFHX3 ZFP36 ZFP36L1 ZFP36L2 ZFR ZMAT2 ZMIZ1 ZMYM2 ZNF106 ZNF207 ZNF267 ZNF292 ZNF331 ZNF385A ZNF609 ZNF638 ZNF644 ZNF706 ZNFX1 ZNHIT1 ZSWIM6 ZYX ZZEF1
